Paper: PMC6599619
Gene lists read by software from the paper's tables and supplementary files (Rummagene). Names were converted to human gene symbols, whatever the organism studied; row order is not kept.

Column: v1.xml-Table_1-Gene
Genes (18): ACTC1, ACTN2, CSRP3, JPH2, MYBPC3, MYH7, MYL2, MYL3, MYOZ2, NEXN, PLN, PRKAG2, TCAP, TNNI3, TNNT2, TPM1, TTN, VCL
